Paper: PMC13394584
Gene lists read by software from the paper's tables and supplementary files (Rummagene). Names were converted to human gene symbols, whatever the organism studied; row order is not kept.

Column: EPH-9999-0-s002.xlsx-Sheet1-M1_subtype
Genes (14): IDO1, KYNU, IRF1, IL1B, CD86, CCR7, IL1A, IL6, CXCL11, CXCL10, CD40, CCL5, CXCL9, IRF5

Column: EPH-9999-0-s002.xlsx-Sheet1-M2_subtype
Genes (27): VEGFC, CD276, CCL20, TNFSF12, CTSC, IL4R, VEGFB, FN1, CCL22, MMP14, MSR1, IRF4, CTSD, CTSB, TGFB1, MMP9, MMP19, CCL4, CCL18, VEGFA, CLEC7A, CTSA, TGFB2, TNFSF8, TGFB3, CCL13, LYVE1
